Gene lists read by software from the paper's tables and supplementary files (Rummagene). Names were converted to human gene symbols, whatever the organism studied; row order is not kept.

Genes (36): ABCD3 ACSS2 ADGRF3 ALDH2 APOC3 ATP5F1E BSG CACNA1A CHMP2A CLIC1 COL14A1 CYP1A2 CYP4B1 DDO DIAPH1 EHHADH FABP1 FAU FHIP1A FMO1 GRIK2 HMGCS2 HSD17B13 MAGOH NDUFA2 NSD3 PIPOX PRPH RABGGTA RBM39 RPS25 SFXN2 SLCO1B3 SRSF3 STEAP4 TNIK
Column: v1.xml-Table_2-Protein

Paper: PMC7138690
